Paper: PMC11625963
Source: Rummagene, which extracts columns of genes from supplementary tables. Genes are given as human symbols even where the study used another organism, and not in the table's order.

Column: OPEN-13-e202400058-s001.pdf-91-Unnamed_1
Genes (24): PRKCG, TACR2, TRPV4, SLC6A13, CAMK2D, PRKCH, EBPL, DNM2, SLC6A11, DRD3, ADRA1A, CNR2, HRH2, ADRA1B, GSK3B, PRKCE, HTR6, PRKCA, DRD4, PRKCB, HTR1A, HTR7, ICMT, DRD2
